Paper: PMC8978386
Source: Rummagene, which extracts columns of genes from supplementary tables. Genes are given as human symbols even where the study used another organism, and not in the table's order.

Column: 12917_2022_3207_MOESM5_ESM.xlsx-Sheet1-Unnamed_5
Caption: a total of 719 (427 downregulated and 292 upregulated) and 64 (29 downregulated and **3**)  Additional file 5: Table S3. The significant differentially expressed proteins were identified by comparing co-infection with both viruses and infection with REV only
Genes (51): ACVR1 ANGPTL4 ANKRD29 ANOS1 CCDC61 CCN1 CCND1 CD59 CEMIP CERS4 CXCL8 CYBA CYP24A1 ERAP1 FADS1 FEZ2 GRSF1 GSN HECW2 HERPUD1 HINT1 HMOX1 IFIT5 MGLL MSI1 MUL1 NFKB1 NOS2 P4HA3 PKD2 PPP2R5C PRRC2B PRSS35 PSME3 PTGS2 RCHY1 SCARA5 SDF4 SEC61A2 SLX9 SPON1 SSR3 TGFBR1 THBS1 TIMP3 TMEM26 TMEM59 TNFRSF6B TNK2 UBLCP1 WBP2

Column: 12917_2022_3207_MOESM4_ESM.xlsx-sheet_1-Unnamed_5
Caption: Based on a cutoff of 1.**2**  Additional file 4: Table S2. The significant differentially expressed proteins were identified by comparing co-infection with both viruses and infection with ALV-J only
Genes (509): AADAC AAR2 AARSD1 AASS ABCB1 ABCC1 ABCC3 ABCC4 ACP2 ACSBG2 ACSL1 ADAMTSL3 ADI1 ADNP AFDN AGA AHNAK2 AK4 AKAP12 AKR1B10 ALDH1A3 ALG2 ALS2 AMOTL1 AMPD3 ANKRD28 ANO5 ANOS1 ANXA11 AOX1 APOA1 APP ARHGDIB ARHGEF12 ARL15 ARSB ASAH1 ASPG ATOX1 ATP1A3 ATP2A2 BOK BPHL BRIX1 C2CD2 CA5B CACNA2D1 CALCOCO2 CALD1 CASP3 CAVIN2 CBLB CBS CCDC126 CCDC61 CCL4 CCL5 CCN1 CCN2 CCND1 CCNT1 CD151 CD44 CD59 CDC42BPB CDCP1 CDH11 CDK12 CDK18 CEBPB CEMIP CERCAM CERS2 CERS4 CHD2 CHML CHP1 CKB CLN5 CMPK2 CNN2 CNOT12 COBLL1 COL12A1 COL1A1 COL1A2 COL21A1 COL3A1 COL5A1 COL6A1 COL6A2 COL7A1 COL8A1 COLEC12 CORO1C CORO2A COTL1 COX19 COX7A2 COXFA4L3 CPD CPOX CREG1 CSRP1 CSRP2 CSTB CTDSPL2 CTH CTPS1 CTSA CTSB CTSC CTSD CTSK CTSL CTSS CTSZ CXCL8 CYCS CYP24A1 CYP7B1 DAB2 DBI DCN DDX27 DDX52 DDX54 DEGS1 DERL2 DGKH DHRSX DHX57 DNAJB4 DOK2 DTX2 E2F6 ECE1 EEA1 EEF1E1 EFCAB14 EFHD2 EHHADH EI24 EIF2AK4 EMC3 EMILIN2 ENPP1 ENPP3 ENTPD8 EPB41L2 EPHA2 EPHB2 ERAP1 FABP4 FABP5 FABP7 FADS2 FAF2 FAP FAT1 FBLN1 FBN1 FBXO6 FGF2 FHL3 FILIP1L FKBP5 FLOT2 FNDC3A FOLH1 FOS FSTL1 FTL FTSJ3 FUCA1 FUCA2 FZD1 GAA GALK2 GALNS GALNT1 GALNT2 GAS2 GBA1 GCC1 GDA GFPT2 GGA1 GGH GHITM GJA1 GLA GLB1 GLIPR1 GLIPR2 GLRX5 GLUL GM2A GNAO1 GNE GNL3 GNPNAT1 GNS GOLM1 GOLM2 GPAT3 GRN GRPEL2 GSTT1 GTPBP4 GULP1 GUSB H1-10 HDGFL3 HELZ2 HERC1 HERPUD1 HEXA HEXB HINT2 HK2 HMG20A HMGB3 HMGCR HMGCS1 HMGN1 HMGN2 HMOX1 HP1BP3 HS1BP3 HSCB HSD11B1L HSP90AB1 HSPA12A HSPA12B HSPA5 HSPB1 ICOSLG IFI30 IFITM1 IGFBP2 IL17REL IL34 IL6 IMPA2 INF2 INPPL1 INTS9 IPO5 IRF3 ITGA1 ITGA11 ITGA3 ITGA6 ITGA8 ITGA9 ITM2A JAM3 JUN JUND KANK4 KCTD12 KIAA1217 KIF13A KIF13B KLHL18 KPNA4 LAMA5 LAMB1 LAMP1 LAMP2 LARP6 LDHA LETM1 LGMN LIMCH1 LMAN2 LMBRD1 LMCD1 LMO7 LNPEP LPCAT3 LRCH3 LRP1 LRRC59 LSP1 LUM MAN2B1 MAN2B2 MANBA MARCKS MBNL1 MCMBP MGMT MGST1 MMGT1 MMP2 MMP3 MPST MRC2 MROH1 MRPL14 MSI1 MTMR2 MTUS2 MX1 MXRA8 MYD88 MYH10 MYH11 MYO1D MYO1E MYO1G MYO3A NAGA NAMPT NANP NEK6 NEXN NF1 NFATC3 NFE2L2 NFIC NFIX NFKB1 NHERF1 NHLRC3 NIBAN1 NIPBL NOC3L NOP16 NOS2 NPC2 NR2F2 NRP1 NT5C2 NT5E OSBPL8 P4HA3 PALLD PAPSS1 PARP1 PARVA PARVB PCIF1 PCMTD1 PDIA5 PDLIM4 PDLIM5 PDLIM7 PDXP PDZRN3 PEPD PEX13 PFKFB3 PIK3CA PIN1 PKD2 PKM PLA2G15 PLA2G4A PLA2R1 PLAAT1 PLBD2 PLCB1 PLIN2 PLIN3 PLS3 PLSCR2 POFUT1 POGLUT1 POGLUT3 POSTN PPFIBP1 PPIC PPT1 PRCP PRDX1 PREX1 PRKD1 PRNP PRRC2B PRSS35 PSAP PTGS2 PTPN2 PTPRG QSOX1 RAB24 RABIF RALB RANBP10 RBBP7 RELA RELB RFK RGN RGS10 RNF13 RNF185 ROBO1 RPS27A RTCA S100A10 SCARB2 SCARF2 SCPEP1 SDCBP SDHB SELENOH SEPHS1 SGCB SGCD SGPP1 SGSH SGTB SH3PXD2A SIPA1L1 SLAIN2 SLC1A4 SLC25A17 SLC27A4 SLC2A1 SLC2A3 SLC2A6 SLC43A3 SLC44A1 SLC6A6 SLC7A5 SMPDL3A SNAP29 SPARC SPECC1 SPECC1L SPPL2A SPTAN1 SPTBN1 SRPRB ST3GAL1 ST6GALNAC3 STAT2 STAT3 STAT5B STEAP4 STIM1 STOM SYNE2 SYNM SZRD1 TACC1 TAGLN TECR TFRC TGFB1 THBS1 THBS2 THY1 THYN1 TIMM17A TIMP3 TIPE3 TM9SF2 TMEM119 TMEM26 TMEM263 TMEM35B TMT1A TNFAIP6 TNFRSF10B TNFRSF6B TNK2 TOE1 TOP2A TPM1 TPP1 TRAF3 TRIT1 TSPAN6 TSPAN9 TTC31 TXNL1 TXNRD1 TXNRD3 UBE2Q1 UBL5 UBLCP1 UBP1 UCHL1 UGP2 UPRT UQCR10 USF3 USP18 USP8 UTP14A UTRN VEGFA VMA12 WBP2 WDFY1 WLS YAP1 YIPF5 ZC3H7B ZFP36L1 ZMPSTE24 ZNF706 ZNFX1 ZNRF2
